Paper: PMC10347828
Source: Rummagene, which extracts columns of genes from supplementary tables. Genes are given as human symbols even where the study used another organism, and not in the table's order.

Column: 40001_2023_1194_MOESM4_ESM.xlsx-Sheet1-necroptosis-related_gene
Caption: respectively. Then, we obtained 67 necroptosis-related genes according to previously reported literature (Additional file **4**)  Additional file 4: Table S2. Necroptosis-related genes
Genes (67): RIGI, TNFRSF21, MLKL, TERT, TRAF2, SIRT1, SIRT3, IDH2, ITPK1, EGFR, RIPK1, GATA3, APP, BCL2L11, MPG, CD40, TNFRSF1B, MAP3K7, ID1, CYLD, HDAC9, ATRX, BCL2, AXL, HSP90AA1, USP22, RNF31, MYCN, FAS, IPMK, ZBP1, PANX1, BRAF, HSPA4, TRIM11, OTULIN, FADD, DIABLO, TLR3, TNF, CASP8, CDKN2A, TSC1, MAPK8, TARDBP, IDH1, KLF9, LEF1, CFLAR, TNFSF10, PLK1, SIRT2, SLC39A7, SQSTM1, HAT1, DNMT1, STUB1, STAT3, FLT3, TNFRSF1A, RIPK3, BNIP3, ALK, BACH2, SPATA2, MYC, FASLG
